Gene lists read by software from the paper's tables and supplementary files (Rummagene). Names were converted to human gene symbols, whatever the organism studied; row order is not kept.

Genes (8): APOD, BNIP3, CDKN1A, LCN2, NPPA, PPP1R10, SCD, STAT1
Column: pbio.3000508.s001.xlsx-Figure_S7C-Unnamed_0
Caption: All relevant data are within the paper and its Supporting Information files (**S1 Data**)  Underlying data for main figures and supporting figures.Excel spreadsheet containing, in separate sheets, the underlying numerical data and statistical analysis for Figs 1A, 1C, 1F, 1G, 2E–2I, 3B–3G, 4A–4I, 4K, 4N, 4O, 4Q, 5A, 5C, 5D, 5G, 5I, 5K, 5L and 6, as well as S1A, S1B, S2A–S2F, S3E, S3F, S5B, S6B, S6C, S6E, S7A–S7D, S8A, S8B and S9 Figs.(XLSX)  Click here for additional data file

Paper: PMC6799937
